Paper: PMC10806268 (part 1 of 167)
Source: Rummagene, which extracts columns of genes from supplementary tables. Genes are given as human symbols even where the study used another organism, and not in the table's order.

Column: mmc4.xlsx-Supplementary_table4-Supplementary_Table_4_Immune-related_molecules_and_immune_cells_used_to_compare_between_different_CD209_signaling_pathway_activation_states
Genes (144): ADORA2A, AHR, ARG1, B2M, BACH2, BANK1, BLK, BTLA, BTN3A1, BTN3A2, CCL5, CD160, CD2, CD226, CD244, CD27, CD274, CD276, CD28, CD40, CD40LG, CD58, CD68, CD70, CD79A, CD79B, CD80, CD8A, CLEC4C, CLEC5A, CTLA4, CX3CL1, CXCL10, CXCL9, CXCR3, CYBB, DDX4, EDNRB, ENTPD1, EVI2B, FCRL1, FCRL3, FOXP3, FUCA1, GPNMB, GPR146, GPR15, GZMA, GZMB, HAVCR2, HLA-A, HLA-B, HLA-C, HLA-DPA1, HLA-DPB1, HLA-DQA1, HLA-DQA2, HLA-DQB1, HLA-DQB2, HLA-DRA, HLA-DRB1, HLA-DRB5, HMGB1, HS3ST2, HSD17B11, HVCN1, ICAM1, ICOS, ICOSLG, IDO1, IFIT1, IFIT2, IFIT3, IFNA1, IFNA2, IFNG, IL10, IL12A, IL13, IL1A, IL1B, IL2, IL2RA, IL32, IL4, IL5, IRF7, IRF8, ISG20, ITGB2, KDM6B, KIR2DL1, KIR2DL3, KLRC1, KLRF1, LAG3, LAIR1, LGALS9, LGMN, LILRA4, MEGF9, MICA, MICB, MMP9, MNDA, MX1, MX2, NLRP12, PADI4, PDCD1, PDCD1LG2, PHEX, PLD4, PRF1, PTCRA, RALGPS2, RSAD2, SELL, SELP, SLAMF1, SLAMF7, TAP1, TGFB1, TIGIT, TLR4, TM4SF19, TNF, TNFRSF14, TNFRSF18, TNFRSF25, TNFRSF4, TNFRSF8, TNFRSF9, TNFSF10, TNFSF14, TNFSF15, TNFSF18, TNFSF4, TNFSF8, TNFSF9, TRANK1, VEGFA, VEGFB, VTCN1

Column: mmc5.xlsx-h_all_v2022_1_Hs_symbols-Unnamed_63
Genes (2490): A2M, A2ML1, AADACL4, ABCA12, ABCA2, ABCA3, ABCA4, ABCB4, ABCD2, ABCD4, ABCG1, ABL1, ABL2, ABRA, ACACB, ACADL, ACBD5, ACE, ACER1, ACKR3, ACMSD, ACOT7, ACSF3, ACSL3, ACSL4, ACSM1, ACSM2A, ACTG1, ACTL6B, ACTN3, ACVR1, ACVR1C, ADAM17, ADAMTS13, ADAMTS7, ADAMTS8, ADCY1, ADCY3, ADCY4, ADCY5, ADCY6, ADCY7, ADCY9, ADCYAP1R1, ADD1, ADD2, ADGRB1, ADH4, ADH6, ADM5, ADORA2A, ADORA2B, ADRA1A, ADRA2B, ADRB2, ADTRP, AGAP2, AGAP3, AGER, AGK, AGO3, AGO4, AGTR1, AHCTF1, AICDA, AIDA, AIF1, AIM2, AJAP1, AJM1, AKAP13, AKR1B1, AKR1D1, AKT1, AKT2, ALB, ALDH1A1, ALDH1A3, ALDH1L2, ALG10, ALG10B, ALG14, ALKBH1, ALKBH5, ALOX12, ALOX15, ALOX5, ALS2CL, ALYREF, AMACR, AMBRA1, AMIGO1, AMN, AMOT, AMOTL1, AMOTL2, ANGPT1, ANK2, ANKRD1, ANKRD11, ANKRD6, ANKRD9, ANKS3, ANKZF1, ANO1, ANO4, ANO7, ANTXR1, ANXA11, ANXA2, ANXA3, ANXA4, AP1G1, AP1S2, AP2B1, AP2M1, AP2S1, AP3B1, AP3D1, AP3M1, APAF1, APBA1, APC2, APCS, APH1B, APLNR, APOA1, APOA2, APOA5, APOB, APOBEC3G, APOC2, APOE, APOF, APP, AQP1, AQP11, AQP3, AQP6, AQP7, ARAP3, ARF4, ARFGAP2, ARG1, ARG2, ARHGAP1, ARHGAP15, ARHGAP22, ARHGAP44, ARHGAP6, ARHGEF12, ARHGEF25, ARHGEF26, ARHGEF40, ARID5A, ARL6IP5, ARNT, ARRB1, ARSA, ASAP3, ASB9, ASIP, ASPM, ASRGL1, ASXL1, ATF2, ATF7, ATG16L1, ATG2A, ATG2B, ATG3, ATG5, ATG7, ATM, ATOH1, ATP1A1, ATP1B4, ATP2B1, ATP2B4, ATP4B, ATP5MG, ATP5PB, ATP5PD, ATP6V0B, ATP6V1A, ATP6V1E1, ATP7A, ATP7B, ATP8B1, ATPAF1, ATR, ATRX, AUNIP, AURKA, AURKAIP1, AUTS2, AVP, AVPR1A, AVPR1B, AZGP1, B2M, B3GLCT, B3GNT9, B4GALT1, B4GAT1, B9D2, BACE1, BAD, BAIAP3, BAK1, BAP1, BASP1, BATF, BAX, BBC3, BBS2, BBS4, BBS5, BCAT2, BCL10, BCL11B, BCL2, BCL3, BCL6, BCL9, BCLAF1, BCO1, BECN1, BFAR, BHLHE40, BICD1, BIRC2, BIRC3, BLK, BLOC1S3, BLOC1S4, BLOC1S5, BMI1, BMP4, BMP6, BMP7, BMP8A, BMPR1A, BMPR1B, BMPR2, BNIP1, BOLA2B, BPNT2, BRAF, BRCA1, BRCC3, BRF2, BRSK1, BTBD17, BTBD18, BTBD2, BTC, BTF3, BTG1, BTK, BTN2A1, BTN3A2, BUB1, BYSL, C1QA, C2CD3, C2orf69, C4BPA, C9, CA1, CA2, CABP4, CACNA1G, CACNA1H, CACNA1S, CACNB4, CACNG2, CACNG3, CACTIN, CACUL1, CALHM1, CALM3, CALML3, CALR, CAMK2A, CAMK2B, CAMK2D, CAMKK2, CAMTA1, CAPN3, CARD11, CARD14, CARD8, CARMIL1, CARMIL2, CARTPT, CASP6, CASP7, CASP8, CASQ1, CASQ2, CATSPER1, CATSPERZ, CAV1, CAV3, CBL, CBLC, CBLIF, CBY1, CCDC125, CCDC88A, CCL1, CCL13, CCL2, CCL3, CCL4, CCL7, CCN2, CCNA2, CCNB1, CCNB2, CCND1, CCND3, CCNO, CCR1, CCR2, CCR7, CCR8, CCT2, CCT3, CCT5, CCT8L2, CD160, CD19, CD1C, CD226, CD244, CD247, CD28, CD300A, CD34, CD36, CD40LG, CD55, CD58, CD59, CD74, CD99, CDC16, CDC20, CDC25B, CDC26, CDC42, CDC42BPG, CDC42EP2, CDCA5, CDH1, CDH13, CDH18, CDHR1, CDHR2, CDHR3, CDK1, CDK19, CDK2, CDK5, CDK5R2, CDKAL1, CDKN2B, CDX2, CDX4, CDY1B, CDY2A, CEACAM1, CEBPA, CEBPB, CELA1, CENPI, CEP104, CEP135, CEP250, CEP290, CEP57, CERK, CERS1, CERS3, CERS5, CES3, CETN1, CETN3, CETP, CFAP206, CFAP221, CFAP276, CFAP45, CFAP58, CFAP96, CFD, CFI, CFL1, CFL2, CFP, CFTR, CH25H, CHAC1, CHAT, CHD3, CHD9, CHEK1, CHML, CHMP1A, CHMP1B, CHMP2A, CHMP3, CHMP4B, CHMP5, CHMP6, CHRD, CHRM1, CHRM2, CHRM3, CHRNA4, CHRNA7, CHRNB2, CHRNB4, CHST10, CHST9, CHTOP, CIB2, CIDEA, CIT, CITED2, CKMT1B, CKS2, CLASP2, CLBA1, CLC, CLCA4, CLCF1, CLCN3, CLDN1, CLDN17, CLDN2, CLDN5, CLEC4C, CLIC2, CLIC4, CLN6, CLNK, CLNS1A, CLPX, CLTB, CLTC, CLU, CNDP1, CNGA3, CNOT6, CNST, CNTN1, CNTN4, CNTN6, CNTNAP2, CNTROB, COBL, COL15A1, COL16A1, COL19A1, COL1A2, COL4A6, COL5A1, COL6A6, COL8A1, COLEC11, COLEC12, COLGALT2, COMMD1, COPE, COPG2, CORO2B, CORT, COX11, COX4I1, COX6B1, CP, CPAP, CPS1, CPT1A, CPT1C, CPT2, CPVL, CRABP2, CRACR2B, CRCP, CREB1, CREB3, CREB3L1, CREB3L3, CRH, CRHBP, CRIP1, CRK, CRMP1, CRTAM, CRTC2, CRY1, CRY2, CRYAB, CS, CSDE1, CSF1R, CSF3, CSGALNACT1, CSK, CSNK2A1, CSNK2A2, CSPG5, CST1, CST11, CST3, CST6, CTBP2, CTC1, CTCF, CTHRC1, CTLA4, CTNNA3, CTNNB1, CTNND1, CTPS2, CTSH, CTSK, CTSL, CTSZ, CUL4A, CX3CL1, CXADR, CXCL1, CXCL11, CXCL12, CXCL17, CYBA, CYP11B2, CYP1B1, CYP21A2, CYP26A1, CYP26C1, CYP27A1, CYP2A7, CYP2B6, CYP2S1, CYP3A4, CYP3A43, CYP3A5, CYP4A22, CYP4F11, CYP4Z1, CYP8B1, CYSLTR1, CYSLTR2, DAAM2, DAB2IP, DACT1, DAG1, DAND5, DAPK1, DAZ2, DBF4, DBH, DCC, DCHS1, DCK, DCST1, DCUN1D3, DCXR, DDB2, DDIAS, DDR2, DDT, DDX17, DDX20, DDX3X, DDX53, DEFA5, DEFB114, DEFB123, DEFB124, DEFB130A, DEFB4A, DGKB, DHCR24, DHCR7, DHX30, DHX40, DHX58, DIAPH1, DKK1, DKK2, DKKL1, DLG1, DLG4, DLGAP3, DLX1, DLX5, DMAC2L, DMC1, DMRT3, DMTN, DNAH1, DNAH10, DNAH17, DNAI1, DNAJA3, DNAJB2, DNASE1, DNASE2, DNM1, DNM2, DNMT1, DOCK7, DOK2, DPPA3, DRAXIN, DRD2, DRD3, DRD4, DRD5, DSC2, DSP, DTL, DTX2, DTX3L, DUS3L, DUSP3, DUSP6, DUSP8, DVL1, DVL2, DVL3, DYNC1I1, DYNC1LI2, DYNLT2B, DYRK1A, DYRK2, E2F1, E2F2, ECE1, ECHS1, ECM1, EDEM2, EDIL3, EDN1, EDNRA, EDNRB, EEF1A1, EEF1A2, EEF1G, EFCAB7, EFEMP2, EFHC1, EFL1, EFNB1, EFNB2, EFNB3, EGF, EGFR, EGR1, EGR3, EHMT2, EIF2AK3, EIF2AK4, EIF2B5, EIF2S1, EIF3E, EIF4E3, EIF4ENIF1, EIF4G1, EIF5A2, ELANE, ELAVL4, ELF2, ELOVL3, ELP4, EML1, ENAM, ENDOD1, ENO1, ENO2, ENOPH1, ENPP7, ENTPD7, EP300, EPAS1, EPB41L3, EPC1, EPHA2, EPHA4, EPHB2, EPHB3, EPHB4, EPHX2, EPM2A, EPS8, ERAP1, ERBB2, ERBB4, ERCC1, ERCC2, ERCC3, ERCC4, ERCC5, ERCC6, ERCC6L2, ERFE, ERN1, ERN2, ERRFI1, ESR1, ESR2, ESRRA, ESRRB, EXOC1, EXOC8, EXOSC5, EXOSC6, EXT1, EXT2, EXTL1, EXTL2, EYA3, EYS, EZH2, F2R, F2RL1, F8, FAAH, FABP1, FABP4, FAF1, FAF2, FAM162A, FANCC, FARS2, FAS, FBLN1, FBLN7, FBN2, FBXL14, FBXL5, FBXO2, FBXO28, FBXO32, FBXO45, FBXO5, FBXO7, FBXO8, FBXW5, FBXW7, FCGR2B, FCHO1, FCN2, FCRL2, FCRL3, FDFT1, FDXACB1, FECH, FEV, FEZF2, FFAR4, FGA, FGD3, FGF10, FGF12, FGF14, FGF2, FGF21, FGF7, FGF9, FGFBP3, FGFR2, FHIT, FHL1, FHOD1, FIS1, FKBP1A, FKBP1B, FKBP4, FKBP8, FLNA, FLRT3, FLT1, FLT3, FMN2, FN1, FOLR1, FOLR3, FOS, FOXA2, FOXB1, FOXC1, FOXF1, FOXJ1, FOXN1, FOXN2, FOXO3, FOXP3, FRG1, FUOM, FUT1, FUT7, FYN, FZD10, FZD7, GABARAP, GABRG2, GABRG3, GABRR2, GADD45B, GAL, GAL3ST1, GALC, GALNT11, GALNT12, GALNT15, GALNT2, GALNT4, GALR1, GALR3, GAMT, GAP43, GAPDH, GAPDHS, GAS6, GATA1, GATA2, GATA3, GATA4, GATAD2A, GBA1, GBA2, GBF1, GBX1, GCG, GCGR, GCH1, GCLC, GCNT2, GDE1, GDF10, GEMIN4, GFAP, GFER, GFM2, GGA3, GH1, GHRHR, GHSR, GIP, GIPC1, GIPR, GJA1, GJB6, GJC3, GJD3, GLE1, GLI1, GLI3, GLIPR2, GLP1R, GLS, GLUL, GNA12, GNA13, GNA15, GNAI2, GNAI3, GNAO1, GNAS, GNAT3, GNB2, GNB3, GNB5, GNG10, GNG12, GNG2, GNG3, GNG4, GNG5, GNMT, GOLGA6L7, GOLGA8N, GOPC, GP1BA, GP2, GPC3, GPHRB, GPI, GPIHBP1, GPM6B, GPNMB, GPR15LG, GPR161, GPR31, GPRC5B, GPS1, GPS2, GPX7, GRAMD1C, GRB2, GREM1, GRID2, GRIK2, GRIN2A, GRIN2B, GRIN2C, GRIN2D, GRIN3B, GRK2, GRM3, GRM5, GRN, GSC, GSDMC, GSK3B, GSR, GSTA1, GSTM2, GSTM3, GSTP1, GTF2E1, GTF2E2, GTF2H2, GTF2H5, GTF3C3, GTSE1, GUCY2D, H1-7, H2AB1, H2AC14, H2AC18, H2AC8, H2AJ, H2AX, H2BC10, H2BC13, H2BC14, H2BC21, H2BC26, H2BC3, H2BC5, H2BC6, H2BC7, H2BK1, H3-3B, H3C1, H3C11, H3C12, H3C2, H3C4, H4C1, H4C12, H4C14, H4C2, H4C4, HABP4, HACL1, HAL, HAPLN1, HARS1, HAUS1, HAUS3, HAX1, HBB, HBEGF, HBG2, HBS1L, HCN1, HDAC1, HDAC11, HDAC2, HDAC7, HEBP2, HELQ, HEPACAM2, HES1, HES5, HEXA, HEXB, HFE, HHAT, HIC1, HIF1A, HIF1AN, HIKESHI, HIPK4, HK3, HLA-C, HLA-DMB, HLA-DPA1, HLA-DPB1, HLA-DQB1, HLA-DRB1, HLA-F, HLA-G, HLCS, HLX, HMCN1, HMGB1, HMGCS2, HNF1B, HNRNPA0, HNRNPA1, HOMER1, HOXA13, HOXA3, HOXB13, HOXB4, HOXB6, HOXC10, HOXC4, HOXD13, HOXD4, HP, HPF1, HPGD, HPGDS, HPN, HPX, HRAS, HRH1, HRH3, HS3ST1, HSP90AA1, HSPA1A, HSPA1B, HSPA1L, HSPA2, HSPA4L, HSPA5, HSPA8, HSPBP1, HSPG2, HSPH1, HTN1, HTR1B, HTR2A, HTR2C, HTR3D, HTR3E, HTR5A, HTR7, HTRA3, HYAL1, HYOU1, ICAM1, ID1, ID2, IDH3B, IDO1, IFI16, IFI27, IFI6, IFIH1, IFITM2, IFITM3, IFNA17, IFNA5, IFNA8, IFNAR1, IFNE, IFNG, IFRD1, IFT52, IFT54, IFT81, IGF1, IGF1R, IGF2BP1, IGF2R, IGFBP1, IHH, IKBKB, IKBKG, IL10, IL12B, IL13, IL13RA1, IL18, IL1A, IL1B, IL1RN, IL23A, IL27, IL27RA, IL2RA, IL34, IL37, IL4, IL4R, IL6, IL6ST, IL7R, ILF2, INAVA, INHBB, INO80D, INO80E, INPP5F, INPPL1, INS, INTS14, INTS2, INTS3, IQCF5, IQGAP2, IRAK4, IRF2, IRF7, IRS1, IRS2, IRX2, ISG15, ISG20, ITCH, ITGA4, ITGA6, ITGA9, ITGAM, ITGAV, ITGB1, ITGB2, ITGB3, ITGB3BP, ITGB6, ITGB8, ITIH6, ITM2A, ITPK1, ITPR1, JADE2, JAG2, JAK1, JAK2, JAKMIP1, JCAD, JUN, JUP, KANK1, KANK4, KAT2A, KAT5, KAT6B, KAT7, KATNA1, KBTBD6, KCNAB2, KCNB1, KCNB2, KCNC2, KCND3, KCNE1, KCNG2, KCNG3, KCNJ11, KCNJ5, KCNJ6, KCNMA1, KCNN4, KCNQ1, KCNU1, KCNV1, KDM2A, KDM2B, KDM4C, KDM5B, KDM8, KDR, KERA, KIDINS220, KIF12, KIF1A, KIF21B, KIF24, KIF3A, KIF3B, KIFAP3, KIRREL1, KISS1, KIT, KLF1, KLF4, KLHL1, KLHL24, KLHL25, KLHL40, KLHL5, KLK11, KLK13, KLRC1, KLRD1, KMO, KMT2B, KMT2D, KMT2E, KNCN, KNTC1, KPNA1, KPNB1, KRIT1, KRT19, KRT36, KRT86, KRTAP19-1, KRTAP5-5, KSR2, L1TD1, LAMA1, LAMA5, LAMC1, LAMC2, LAMP3, LAMTOR1, LAMTOR3, LAMTOR5, LANCL2, LAPTM5, LAT, LAT2, LBP, LBR, LBX2, LCAT, LCE1D, LCE2B, LCE6A, LDAF1, LDB3, LDLRAP1, LEF1, LEP, LGALS1, LGALS3, LGALS9, LGI1, LHCGR, LHFPL5, LHX1, LILRA2, LILRB1, LILRB4, LIPI, LIPM, LIX1L, LMNA, LMOD1, LNPK, LOC102723407, LOX, LPIN1, LRGUK, LRIG2, LRP1, LRP2, LRP4, LRP5, LRRC19, LRRC4B, LRRC4C, LRRC52, LRRC8D, LRRIQ4, LRRK2, LRRTM1, LSM14B, LSM2, LSM6, LTA, LTA4H, LTF, LYPLA2, LYVE1, MACF1, MACROH2A1, MAEA, MAG, MAGEL2, MAGOHB, MAK16, MAML3, MAN1A2, MAN2A1, MANBA, MAP1B, MAP1LC3C, MAP2, MAP2K2, MAP2K3, MAP2K4, MAP2K5, MAP2K6, MAP2K7, MAP3K2, MAP3K20, MAP3K4, MAP3K5, MAP3K8, MAP4K2, MAP4K5, MAPK1, MAPK14, MAPK3, MAPK4, MAPK6, MAPK7, MAPK8, MAPK8IP1, MAPK9, MAPKAPK5, MAPRE2, MAPRE3, MAPT, MARCHF7, MARK4, MAST3, MAT1A, MAVS, MBL2, MBLAC1, MBNL1, MC1R, MCF2L, MCIDAS, MCM2, MCM6, MCM7, MCOLN2, MDFIC, MDGA1, MDK, MDM4, MECP2, MED10, MED14, MED28, MEF2C, MEF2D, MEGF10, MEGF8, MGAM, MGLL, MGMT, MICOS13, MID1, MIF, MIMS2, MINK1, MITD1, MKKS, MKRN2, MKS1, MLANA, MLLT3, MLST8, MMAB, MMP2, MMP20, MMP21, MMP9, MNX1, MOCS3, MOG, MPC2, MPZ, MR1, MRC1, MRE11, MRGPRX2, MRPL1, MRPL35, MRPL36, MRPS14, MRPS24, MSH2, MST1R, MSX2, MT-CO1, MT-CO3, MT-ND4L, MT-ND5, MTA2, MTBP, MTMR4, MTOR, MTRF1L, MTRR, MTX2, MUC1, MUC6, MUSK, MXD1, MYADM, MYC, MYCBP2, MYD88, MYEF2, MYF6, MYH11, MYH7, MYH8, MYH9, MYL1, MYL12A, MYL2, MYO3A, MYO5B, MYOC, MYOCD, MYPN, MZT2A, NAA35, NACC2, NANOS1, NAPG, NAT10, NBL1, NBN, NCF1, NCK2, NCOA2, NCOA3, NDC1, NDEL1, NDOR1, NDRG4, NDST2, NDUFA11, NDUFA13, NDUFA3, NDUFA7, NDUFB11, NDUFB4, NDUFB6, NDUFB8, NDUFB9, NDUFS4, NDUFS5, NDUFS7, NDUFV3, NECTIN1, NEDD8, NEFH, NEFL, NEIL2, NEK7, NEU3, NEU4, NEURL1, NEXMIF, NF1, NF2, NFATC1, NFE2L2, NFKB1, NFKB2, NFKBIA, NFKBIE, NFKBIL1, NFKBIZ, NFRKB, NGFR, NHERF1, NKX2-1, NKX2-2, NKX6-1, NLGN3, NLK, NLRP1, NLRP11, NLRP3, NME8, NMNAT2, NOB1, NOD1, NOD2, NOG, NOS1, NOS3, NOTCH1, NOTCH3, NOX1, NOX4, NOXO1, NPAS4, NPHP3, NPM1, NPNT, NPY, NR1H2, NR3C1, NR3C2, NR5A2, NRAS, NRCAM, NRG3, NRG4, NRGN, NRP2, NRSN1, NSD2, NSMF, NSUN3, NT5C2, NT5C3B, NTN5, NTNG1, NTRK2, NUCKS1, NUDCD2, NUDT12, NUDT13, NUDT16, NUDT19, NUDT4, NUFIP2, NUMA1, NUP153, NUP205, NUP214, NUP35, NUP43, NUP85, NUP93, OAS2, OAT, OAZ1, OCEL1, OGFOD2, OLFM4, OLIG2, OMD, OOEP, OPHN1, OPN1MW, OPN3, OPRD1, OPRL1, OPRM1, OR10J1, OR10Z1, OR13C3, OR13C5, OR14A2, OR2A14, OR2D2, OR2T34, OR56A4, OR6K6, OR7G2, ORC2, ORC3, ORMDL3, OSBPL1A, OSR1, OSTN, OTOL1, OTUB1, OTUD4, OTUD5, OTULINL, OVOL1, OXCT1, OXSM, P2RX4, P2RX5, P2RX6, P2RX7, P2RY1, P4HB, PABPC1, PACS2, PACSIN2, PAF1, PAFAH1B1, PAGE4, PAK1, PAK2, PAK3, PAK4, PAM16, PAN3, PAPPA, PARK7, PARN, PARP1, PARP14, PARP9, PAWR, PAX2, PAX4, PAX5, PAX6, PBRM1, PBX1, PCBD2, PCBP3, PCDH1, PCDHB13, PCID2, PCK2, PCNA, PCNT, PDCD5, PDE2A, PDE4B, PDE4D, PDGFA, PDGFB, PDHA1, PDHA2, PDK1, PDK4, PDLIM1, PDLIM2, PDLIM5, PDPK1, PDX1, PDXP, PEAR1, PECR, PER1, PER2, PEX13, PEX5, PF4, PFN2, PGAM2, PGAM5, PGAP2, PGK1, PGK2, PGLYRP1, PGLYRP2, PGR, PHC3, PHETA2, PHF8, PHGDH, PHKG1, PHKG2, PHLDB2, PHLPP1, PI4KA, PIAS2, PICALM, PICK1, PIDD1, PIGQ, PIGT, PIGU, PIK3C3, PIK3CA, PIK3CB, PIK3CG, PIK3R1, PIK3R2, PIK3R3, PIK3R4, PIK3R5, PIK3R6, PIKFYVE, PIN1, PIP4K2A, PIP5K1C, PITRM1, PJA2, PKD1L1, PKIA, PKIB, PKIG, PKLR, PKP2, PLA2G10, PLA2G15, PLA2G1B, PLA2G2F, PLA2G3, PLA2G4E, PLA2G6, PLA2G7, PLA2R1, PLAU, PLCB3, PLCB4, PLEKHH2, PLIN5, PLK1, PLK2, PLK3, PLN, PLOD3, PLP1, PLPP4, PLPP6, PLS1, PLSCR1, PLXNA1, PLXNA2, PLXNB3, PLXND1, PMP2, PMPCA, PNLIP, PNPLA4, PNPLA6, PNPO, POC1A, PODXL, POLD4, POLE, POLE4, POLQ, POLR1A, POLR1C, POLR2C, POLR2D, POLR2G, POLR2I, POLR2J, POLR3K, POLRMT, POM121, POM121C, PON1, POR, POTEJ, POU3F4, POU4F1, POU4F2, PPARA, PPARD, PPARG, PPARGC1B, PPBP, PPFIBP2, PPIB, PPIP5K1, PPM1N, PPP1CA, PPP1R10, PPP1R13B, PPP1R3A, PPP1R3C, PPP2R2C, PPP2R5E, PPP3CB, PPRC1, PRAF2, PRAG1, PRAME, PRAP1, PRB3, PRDM5, PRDM8, PRDX3, PRIM2, PRKAB2, PRKACB, PRKAG2, PRKCD, PRKCG, PRKCQ, PRKCZ, PRKD1, PRKG1, PRKG2, PRKN, PRKRA, PRLHR, PRMT2, PRMT5, PRMT6, PROM1, PROS1, PROX1, PRXL2A, PRXL2B, PRXL2C, PSEN1, PSMA1, PSMA7, PSMA8, PSMB1, PSMB11, PSMB2, PSMB3, PSMB4, PSMB6, PSMB8, PSMC1, PSMC2, PSMC4, PSMD1, PSMD11, PSMD14, PSMD2, PSMD3, PSMD6, PSMD7, PSMD8, PSMD9, PSME3, PSME4, PSMF1, PSTK, PTCH1, PTEN, PTGDR, PTGDR2, PTGS2, PTK2, PTK2B, PTPN11, PTPN2, PTPN6, PTPRA, PTPRB, PTPRC, PTPRO, PTPRS, PTTG2, PUM2, PURA, PVR, PWWP3A, PYCARD, PYDC1, PYGO1, QRICH1, QSOX1, RAB10, RAB11A, RAB11B, RAB11FIP3, RAB11FIP4, RAB13, RAB1B, RAB20, RAB31, RAB37, RAB39A, RAB43, RAB7A, RAB7B, RAB8B, RABAC1, RABGEF1, RAC1, RAC2, RAC3, RACGAP1, RACK1, RAD21, RAD23B, RAD51B, RAD51C, RAD51D, RAD54L, RAD9A, RAET1G, RAF1, RAG1, RAMP2, RAN, RANBP2, RANGAP1, RAP1A, RAPGEF3, RARA, RARB, RASEF, RASGEF1B, RASGRP1, RASGRP4, RASSF1, RAVER2, RBBP5, RBBP7, RBCK1, RBM10, RBM15, RBM4, RBP1, RBX1, RCHY1, RDH11, RDH13, RDX, REC8, RELA, RER1, RERE, RET, RETREG1, REV3L, RFT1, RFX7, RGCC, RGN, RGS4, RGSL1, RHBDF2, RHOA, RHOG, RIC3, RIF1, RIN3, RIPK3, RIPOR2, RMI1, RNASE7, RNF112, RNF122, RNF135, RNF139, RNF185, RNF19A, RNF207, RNF31, RNPS1, ROBO2, ROCK2, ROPN1B, ROR1, RORA, RORC, RPE65, RPL13, RPL19, RPL26, RPL36AL, RPL37, RPL39L, RPL3L, RPL6, RPL7A, RPLP1, RPS10, RPS13, RPS21, RPS27A, RPS27L, RPS6KA3, RPS6KA5, RPUSD4, RRAD, RRAGB, RRAGC, RRP8, RRS1, RSPO4, RTCB, RTN2, RTN4, RTP1, RUNX3, RUVBL1, RYR3, S100A16, S100A7, S1PR1, SAMD14, SAMD4A, SAMSN1, SASH3, SASS6, SCAP, SCARB2, SCFD1, SCGB3A1, SCN5A, SCN9A, SCP2, SCRIB, SCT, SCYL3, SDCCAG8, SDHD, SEC16B, SEC23B, SEC24A, SEC24D, SEC63, SEM1, SEMA3D, SEMA4A, SEMA4C, SEMA4F, SEMA6A, SEMA6C, SENP1, SENP7, SEPTIN4, SERPINA3, SERPINB1, SERPINB7, SERPINE2, SESN1, SET, SETD2, SETDB1, SETMAR, SFPQ, SFR1, SFRP2, SFRP4, SFSWAP, SFTPD, SGCB, SGF29, SGIP1, SGPL1, SGTA, SHH, SHLD1, SHMT1, SHOC1, SHROOM1, SIAH3, SIK2, SIRPA, SIRPG, SIRT1, SIRT2, SIRT6, SIRT7, SIX2, SIX3, SKI, SKP2, SLC11A1, SLC12A2, SLC16A11, SLC16A2, SLC17A8, SLC22A1, SLC22A7, SLC23A2, SLC25A23, SLC25A27, SLC25A30, SLC26A3, SLC26A6, SLC2A3, SLC35B4, SLC36A2, SLC37A4, SLC38A8, SLC39A10, SLC39A8, SLC45A4, SLC46A1, SLC48A1, SLC4A1, SLC4A10, SLC5A4, SLC6A12, SLC6A15, SLC6A16, SLC6A18, SLC6A2, SLC6A20, SLC6A4, SLC7A10, SLC7A5, SLC7A7, SLC7A8, SLC8A1, SLC8A2, SLC8A3, SLC9A1, SLC9C1, SLF2, SLFN13, SLFN14, SLITRK1, SLITRK4, SLITRK6, SLK, SMAD1, SMAD2, SMAD3, SMAD4, SMAD5, SMAD7, SMARCA4, SMARCAD1, SMARCC1, SMARCD1, SMC1A, SMC2, SMC4, SMG1, SMO, SMOC2, SMPD4, SMPDL3B, SMS, SMUG1, SNAP25, SNAPIN, SNCB, SND1, SNED1, SNRNP27, SNRNP35, SNRPB, SNRPD3, SNRPE, SNTA1, SNTG1, SNTG2, SNW1, SNX12, SNX17, SNX18, SNX9, SOCS3, SOD1, SOD3, SORBS1, SORL1, SOS1, SOS2, SOX15, SOX17, SOX8, SOX9, SP3, SPACA9, SPAG11B, SPARC, SPART, SPATA13, SPC24, SPEG, SPG7, SPHK1, SPHK2, SPI1, SPINK4, SPON1, SPP2, SPRED3, SPRY4, SPSB4, SPTA1, SPTBN5, SRC, SRD5A3, SREBF2, SRGN, SRI, SRSF8, SS18L1, SSB, SSBP1, SSTR3, ST3GAL1, STAG3, STAMBP, STAP1, STAT5B, STAU2, STC1, STC2, STIMATE, STING1, STIP1, STK11, STK39, STMN1, STMN2, STX10, STX1A, STX1B, STX4, STXBP4, STXBP6, SULF1, SULF2, SULT1A3, SULT1A4, SUN5, SVIP, SWAP70, SYCE1, SYCE3, SYN1, SYNE2, SYNGR3, SYNJ1, SYNJ2, SYNPO, SYNPO2L, SYT10, SYT11, SYT5, SYT8, TACC3, TACSTD2, TADA3, TAF1, TAF10, TAF7, TAF9, TAL2, TAOK1, TAOK2, TAP1, TAPBP, TARBP2, TBC1D12, TBC1D20, TBC1D30, TBX1, TBX18, TBX2, TBX20, TBX21, TBX3, TBXA2R, TBXT, TCAF2, TCF7, TCF7L2, TDRD6, TDRKH, TENM4, TENT4A, TERT, TFIP11, TGFB1, TGFB2, TGFBR1, TGFBR3, TGM2, TH, THBD, THOC1, THRAP3, THY1, TIAM1, TICAM1, TICAM2, TIFA, TIFAB, TIGIT, TLN1, TLR1, TLR4, TM7SF2, TMED2, TMED7, TMEM109, TMEM182, TMEM231, TMEM64, TMEM97, TMOD1, TMOD2, TMOD4, TMPO, TMPRSS11B, TMSB10, TMT1A, TMTC3, TNF, TNFAIP2, TNFAIP3, TNFRSF10B, TNFRSF10D, TNFRSF13C, TNFRSF17, TNFRSF19, TNFRSF4, TNFSF13, TNFSF13B, TNFSF14, TNFSF4, TNFSF9, TNIK, TNIP1, TNIP2, TNNC1, TNNT2, TNR, TNXB, TOMM20, TONSL, TOP3A, TOPBP1, TOR1A, TP53, TP53AIP1, TP53INP2, TP63, TP73, TPH1, TPM1, TPPP, TPPP2, TRA2A, TRAF1, TRAF3IP2, TRAF4, TRAF6, TRAFD1, TRARG1, TREM1, TRIAP1, TRIB2, TRIM16, TRIM24, TRIM25, TRIM37, TRIM41, TRIM60, TRIM69, TRMT10B, TRMT13, TRPC1, TRPM2, TRPM5, TRPM7, TRPV4, TSC1, TSC2, TSHB, TSPO, TSPY2, TTK, TTL, TTLL8, TUBA1C, TUBA3D, TUBAL3, TUBB, TUBB2A, TUBB2B, TUBB4B, TUBGCP4, TULP3, TUSC3, TWF1, TWF2, TWIST1, TXK, TXNRD3, TYROBP, U2AF1, U2AF2, UBA3, UBA52, UBB, UBC, UBE2B, UBE2C, UBE2D3, UBE2U, UBE3A, UBL4B, UBR2, UBXN6, UCHL5, UCP3, UGP2, UGT1A8, UGT2B11, UGT2B4, UGT2B7, ULK2, UNC119, UNC13A, UNC13D, UNC5CL, UNK, UQCR11, UQCRHL, USH1G, USH2A, USP14, USP28, USP39, USP43, USP46, USP47, UTP25, UVRAG, VAMP3, VAMP7, VANGL1, VAV2, VCAM1, VCAN, VCL, VCP, VEGFA, VIM, VMA22, VPS18, VPS33A, VPS33B, VPS37B, VPS4B, VPS52, VSIG4, VSX1, VWF, WASF3, WBP11, WBP2NL, WDPCP, WDR38, WDR45, WDR54, WDR62, WDR82, WDTC1, WEE2, WFDC5, WFS1, WIPI1, WNT1, WNT10B, WNT11, WNT2B, WNT3A, WNT4, WNT5A, WNT7A, WNT7B, WRN, WT1, WWP1, WWP2, WWTR1, XCL2, XCR1, XIAP, XPA, XPO1, XRCC5, YAP1, YEATS2, YEATS4, YIPF6, YIPF7, YKT6, YTHDC2, YTHDF2, YTHDF3, YWHAE, YWHAH, YY1, ZBED2, ZBTB1, ZBTB20, ZBTB46, ZBTB7A, ZCCHC4, ZDHHC13, ZDHHC2, ZDHHC9, ZFAND5, ZFPM2, ZFYVE27, ZMYND11, ZMYND8, ZNF335, ZNF521, ZNF568, ZNF580, ZNF778, ZNFX1, ZNRF3, ZP2, ZP3, ZP4, ZRANB3, ZWILCH, ZWINT
